Paper: PMC11485034
Gene lists read by software from the paper's tables and supplementary files (Rummagene). Names were converted to human gene symbols, whatever the organism studied; row order is not kept.

Column: 439_2024_Article_2684.nxml-Table_1-Gene; 439_2024_2684_MOESM1_ESM.xlsx-ST7_CandGen-Unnamed_2
Genes (20): APOE, ARHGEF40, CCDC141, CLIP4, CMYA5, DBH, ENO3, FHOD3, FITM2, GAB1, GCKR, KCNJ5, LAMB1, MYH6, PML, POC5, RNF207, SH2B3, TFEB, ZHX3

Column: 439_2024_Article_2684.nxml-Table_2-Bioinformatics_support
Genes (7): CCDC141, CMYA5, FHOD3, FITM2, KCNJ5, MYH6, SH2B3

Column: 439_2024_2684_MOESM1_ESM.xlsx-ST1_Signals-Supplementary_Table_1_Distinct_signals_associated_with_RHR_and_credible_set_size
Genes (313): ABO, ACHE, ACTN2, ACTN4, ACVR2A, ADCY3, ADGRL2, ADGRL4, ADGRV1, AGRP, AKAP10, AKT2, ALG10B, ALKAL2, ANKRD1, APOC1, APOH, ARHGAP10, ARHGEF40, AS3MT, ASB3, ASTL, ATXN2, B3GAT3, B3GNT7, BAHCC1, BCAR3, BCL2L11, CACNA1C, CACNA1D, CACNB2, CADM2, CALCRL, CASP7, CASZ1, CCDC13, CCDC141, CD101, CD34, CDH11, CDH16, CDH2, CDH6, CEP120, CEP85L, CHRM2, CLCN7, CLIC5, CLIP4, CLMP, CMYA5, CNTN3, CNTN5, COBLL1, CPEB4, CSMD1, CSPG5, CTAGE1, CUTC, CXADR, CXXC4, DBH, DEFB136, DGCR8, DGLUCY, DLC1, DNAJC13, DSP, ECE2, ENO3, EPAS1, ERBB4, ESRRG, ETV1, FADS2, FAF1, FARP1, FDFT1, FGFR2, FHOD3, FILIP1, FLCN, FLT3, FNDC3B, FOXN3, FOXO1, FREM1, FRMD3, FRMD4B, FTO, GAB1, GAREM1, GCKR, GHSR, GJA1, GLIS1, GNAI3, GNAS, GNB4, GPATCH2, GPR139, GPX6, H2BC4, HCN1, HCN4, HLA-DRB5, HMGA2, HMGN2, HNRNPD, HS3ST5, HSD17B12, HSD17B6, HSF2, HTR4, HTT, ICMT, ID2, IGF1, IL20RB, INPP1, IP6K1, ISL1, ITGA9, ITSN2, JAZF1, JCAD, KCNB1, KCNH2, KCNJ5, KCNMA1, KDM4B, KHNYN, KIAA1755, KIF1B, KLHL42, LAMB1, LCORL, LEKR1, LEMD2, LMOD1, LMX1B, LRIG1, LYZL1, MACF1, MAP2K4, MAP3K20, MAST2, MC4R, MDM4, MECOM, MED13L, MED8, MEIS1, MEOX2, MET, METTL14, METTL15, MGAT5, MICAL2, MITF, MIX23, MKLN1, MLIP, MLXIPL, MOSMO, MSH6, MYH11, MYH6, MYH7, MYL12A, MYPN, MYT1, NARS2, NCAM1, NEGR1, NEO1, NGDN, NID2, NKX2-2, NKX2-5, NKX6-1, NMNAT2, NPAS2, NR3C1, NR3C2, NREP, NRG2, NT5C1B-RDH14, NUP205, NYNRIN, PALLD, PARP11, PAX2, PDE3A, PDE8B, PDXDC1, PHF19, PKD1, PKD2L1, PKHD1, PKP2, PLEC, PLVAP, PML, PMP22, POC5, PPARGC1A, PPFIA2, PPIL1, PPP2R5A, PPP4R2, PREP, PRIMA1, PRKAG2, PROX1, PRRC2B, PTPRD, PURB, RAB40C, RBBP5, RBFOX1, RBL2, RFT1, RGS17, RNF207, RNF220, RSPO3, RYR2, SATB1, SCN10A, SCN2A, SCN5A, SDK2, SENP2, SERTAD2, SGIP1, SH3PXD2A, SIMC1, SLC25A26, SLC27A6, SLC2A1, SLC35F1, SLC39A10, SMARCAD1, SOX11, SPAAR, SPATS2L, SPC24, SPEG, SPIRE1, SPMIP2, SPON1, SREBF1, SRL, SSBP2, SSBP3, SSPN, STK11, SVIL, SYNM, SYNPO2L, SYT10, TANC1, TANC2, TBX20, TCF21, TCF7L2, TEKT3, TEKT5, TET1, TEX2, TFAP4, TFEB, THRB, TINAG, TLE4, TM6SF1, TMEM131L, TMEM161B, TMEM26, TNNI3K, TP53I11, TRHR, TRIB1, TRIM63, TRPC4AP, TRPM4, TSHZ3, TUBA1C, TVP23C-CDRT4, UBE2E2, UNC13D, USP3, USP49, USP6NL, VSNL1, WDHD1, WDR20, WFS1, WNT3, WNT8A, WT1, YAP1, ZBTB37, ZBTB38, ZC3H4, ZDHHC21, ZFPM2, ZHX3, ZKSCAN1, ZNF367, ZNF804A, ZSCAN21

Column: 439_2024_2684_MOESM1_ESM.xlsx-ST3_HC-Supplementary_Table_3_High-confidence_variants_of_being_causally_associated_with_RHR
Genes (71): AKT2, ALG10B, APOC1, ARHGAP10, ARHGEF40, B3GNT7, CCDC141, CDH2, CHRM2, CLIP4, CMYA5, DBH, DGLUCY, DLC1, DSP, ESRRG, FHOD3, FNDC3B, FREM1, GAB1, GCKR, GJA1, GNAS, GPATCH2, GPX6, HCN1, HCN4, HLA-DRB5, HSF2, ICMT, IL20RB, ITSN2, KCNJ5, KHNYN, KIAA1755, KIF1B, KLHL42, MAP2K4, MEIS1, MKLN1, MOSMO, MYH6, NCAM1, PDE3A, PKD2L1, PKP2, PLEC, PML, PMP22, POC5, PPARGC1A, RNF207, RNF220, SCN2A, SCN5A, SDK2, SPEG, SREBF1, SSPN, SVIL, SYT10, TEKT3, TFEB, TMEM131L, TRPM4, UBE2E2, ZBTB38, ZDHHC21, ZHX3, ZKSCAN1, ZSCAN21

Column: 439_2024_2684_MOESM1_ESM.xlsx-ST4_eQTL-Unnamed_4
Genes (33): ACHE, ACTN2, AGAP5, ATG4B, B3GNT7, CALCRL, CCDC154, CDH11, CHRM2, CPNE5, FBF1, FLCN, GNB4, JAZF1, KANK2, LEMD2, LRRC37A, MED20, MLXIPL, MXRA7, NKX2-5, PLD6, PLEC, RNF207, ROM1, SDK2, SGIP1, SPAAR, SSPN, SVIL, TCF21, THRB, UCK1

Column: 439_2024_2684_MOESM1_ESM.xlsx-ST5_HiC-Unnamed_4
Genes (126): ABCC1, AFTPH, AP2S1, ARMC5, ATP5F1E, BET1, BTG3, C21orf91, C5orf47, CABLES1, CACNA1D, CAPNS1, CASZ1, CCNL1, CDC25A, CDH11, CDH16, CEP68, CHODL, CLIP3, CNTN2, CPEB4, CTAGE1, CTSZ, CXADR, CXXC5, DNAJC9, DPF2, EMILIN2, EML5, EPOP, FAAP100, FARP1, FBXL19, FOXN3, GAB2, GATA6, GHRH, GLIS2, GRM4, GTF2IRD1, GTF3C5, HERC4, HMGA2, ICAM2, IFNL1, IFNL3, IFT81, IGF1R, IL25, ITGA9, JAZF1, LDLRAD1, LGALSL, LPIN2, LRRN2, LYSMD4, LYZL1, MATCAP1, MGAT3, MLN, MLXIPL, MUC17, MYT1, NFASC, NRXN2, NUAK2, NWD1, PACSIN1, PCMTD2, PDCD4, PGAP6, PHAF1, PHKG2, PMCH, PMP22, POLA2, PPP2R2C, PPP3CB, PPP4C, PRELID3B, PRIMA1, PRR29, QTMAN, RAB11FIP3, RAB40C, RBM20, RNF113B, RTN4R, SCARF2, SCN10A, SDHAF1, SERTAD2, SETD1A, SH2B3, SH3PXD2A, SLC1A4, SLC22A17, SLC2A1, SLC38A10, SLC5A5, SPATA24, SRCAP, SRRM2, SSBP3, SSR3, STH, TBX3, TGM2, TIGD3, TIPARP, TMCC2, TMF1, TOMM40, TRAF7, TRPC4AP, UBIAD1, UQCC2, USP49, VSTM2L, ZEB2, ZNF146, ZNF565, ZNF668, ZNF771, ZNF831

Column: 439_2024_2684_MOESM1_ESM.xlsx-ST7_CandGen-Unnamed_6
Genes (238): ABCC1, ACHE, ACSS2, ACTG1, ACTN2, AFTPH, AGAP5, AP2S1, APOC2, APOC4, APOE, ARHGEF40, ARMC5, ATG4B, ATP5F1E, B3GNT7, BAK1, BBC3, BCL7C, BET1, BLCAP, BTG3, BUD23, BYSL, C21orf91, C5orf47, CABLES1, CACNA1D, CALCRL, CAPNS1, CASZ1, CCDC141, CCDC154, CCDC9, CCND3, CCNL1, CDC25A, CDH11, CDH16, CEMP1, CEP68, CES2, CFAP119, CFL1, CHODL, CHRM2, CIAO2B, CISD3, CKM, CLIP3, CLIP4, CLPTM1, CMYA5, CNTN2, CPEB4, CPNE5, CTAGE1, CTF1, CTSZ, CXADR, CXXC5, CYB5R5, DBH, DNAJC30, DNAJC9, DPF2, EFCAB11, EMILIN2, EML5, ENO3, EPOP, FAAP100, FAM234A, FARP1, FBF1, FBXL19, FHOD3, FITM2, FLCN, FOXN3, FSCN2, GAB1, GAB2, GATA6, GCKR, GGT7, GHRH, GLIS2, GNB4, GORASP1, GRM4, GTF2IRD1, GTF3C5, H2AC13, H2BC13, HERC4, HMGA2, ICAM2, IFNL1, IFNL3, IFT81, IGF1R, IL25, ITGA9, JAZF1, KANK2, KCNJ5, KLC3, LAMB1, LDLRAD1, LEMD2, LGALSL, LPIN2, LRRC37A, LRRN2, LUC7L, LYSMD4, LYZL1, MATCAP1, MED20, METTL4, MGAT3, MLN, MLXIPL, MROH8, MUC17, MUS81, MXRA7, MYH6, MYL11, MYT1, NDC80, NFASC, NKX2-5, NNAT, NRXN2, NUAK2, NWD1, PABPN1, PACSIN1, PCMTD2, PDCD4, PDPK1, PGAP6, PHAF1, PHKG2, PIK3R3, PLD6, PLEC, PMCH, PML, PMP22, POC5, POLA2, PPP2R2C, PPP3CB, PPP4C, PRELID3B, PRIMA1, PRR29, QTMAN, RAB11FIP3, RAB40C, RBM20, RNF113B, RNF151, RNF207, RNF40, ROM1, RPN2, RPS10, RPS10-NUDT3, RPS2, RTN4R, SAFB, SAFB2, SCARF2, SCN10A, SDHAF1, SDK2, SERTAD2, SETD1A, SGIP1, SH2B3, SH3PXD2A, SLC1A4, SLC22A17, SLC2A1, SLC38A10, SLC5A5, SLCO4A1, SPAAR, SPATA24, SRCAP, SRRM2, SSBP3, SSPN, SSR3, STH, STKLD1, STX16, SURF4, SVIL, TAF8, TBC1D10B, TBL3, TBX3, TBX6, TCF21, TDP1, TFEB, TGM2, THAP8, THRB, TIGD3, TIPARP, TMCC2, TMF1, TOMM40, TRAF7, TRPC4AP, TSPAN1, TTC21A, UBIAD1, UCK1, UQCC2, USP49, VSTM2L, WDR62, YPEL3, ZEB2, ZHX3, ZNF146, ZNF565, ZNF646, ZNF668, ZNF771, ZNF831

Column: 439_2024_2684_MOESM1_ESM.xlsx-ST9_Drug-Supplementary_Table_9_Top_effector_genes_and_druggability
Genes (238): ABCC1, ACHE, ACSS2, ACTG1, ACTN2, AFTPH, AGAP5, AP2S1, APOC2, APOC4, APOE, ARHGEF40, ARMC5, ATG4B, ATP5F1E, B3GNT7, BAK1, BBC3, BCL7C, BET1, BLCAP, BTG3, BUD23, BYSL, C21orf91, C5orf47, CABLES1, CACNA1D, CALCRL, CAPNS1, CASZ1, CCDC141, CCDC154, CCDC9, CCND3, CCNL1, CDC25A, CDH11, CDH16, CEMP1, CEP68, CES2, CFAP119, CFL1, CHODL, CHRM2, CIAO2B, CISD3, CKM, CLIP3, CLIP4, CLPTM1, CMYA5, CNTN2, CPEB4, CPNE5, CTAGE1, CTF1, CTSZ, CXADR, CXXC5, CYB5R5, DBH, DNAJC30, DNAJC9, DPF2, EFCAB11, EMILIN2, EML5, ENO3, EPOP, FAAP100, FAM234A, FARP1, FBF1, FBXL19, FHOD3, FITM2, FLCN, FOXN3, FSCN2, GAB1, GAB2, GATA6, GCKR, GGT7, GHRH, GLIS2, GNB4, GORASP1, GRM4, GTF2IRD1, H2AC13, H2BC13, HERC4, HMGA2, ICAM2, IFNL1, IFNL3, IFT81, IGF1R, IL25, ITGA9, JAZF1, KANK2, KCNJ5, KLC3, LAMB1, LDLRAD1, LEMD2, LGALSL, LPIN2, LRRC37A, LRRN2, LUC7L, LYSMD4, LYZL1, MATCAP1, MED20, METTL4, MGAT3, MLN, MLXIPL, MROH8, MUC17, MUS81, MXRA7, MYH6, MYL11, MYT1, NDC80, NFASC, NKX2-5, NNAT, NRXN2, NUAK2, NWD1, PABPN1, PACSIN1, PCMTD2, PDCD4, PDPK1, PGAP6, PHAF1, PHKG2, PIK3R3, PLD6, PLEC, PMCH, PML, PMP22, POC5, POLA2, PPP2R2C, PPP3CB, PPP4C, PRELID3B, PRIMA1, PRR29, QTMAN, RAB11FIP3, RAB40C, RBM20, RNF113B, RNF151, RNF207, RNF40, ROM1, RPN2, RPS10, RPS10-NUDT3, RPS2, RTN4R, SAFB, SAFB2, SCARF2, SCN10A, SDHAF1, SDK2, SEPTIN1, SERTAD2, SETD1A, SGIP1, SH2B3, SH3PXD2A, SLC1A4, SLC22A17, SLC2A1, SLC38A10, SLC5A5, SLCO4A1, SPAAR, SPATA24, SRCAP, SRRM2, SSBP3, SSPN, SSR3, STH, STKLD1, STX16, SURF4, SVIL, TAF8, TBC1D10B, TBL3, TBX3, TBX6, TCF21, TDP1, TFEB, TGM2, THAP8, THRB, TIGD3, TIPARP, TMCC2, TMF1, TOMM40, TRAF7, TRPC4AP, TSPAN1, TTC21A, UBIAD1, UCK1, UQCC2, USP49, VSTM2L, WDR62, YPEL3, ZEB2, ZHX3, ZNF146, ZNF565, ZNF646, ZNF668, ZNF771, ZNF831

Column: 439_2024_2684_MOESM1_ESM.xlsx-ST9_Drug-Unnamed_1
Genes (239): ABCC1, ACHE, ACSS2, ACTG1, ACTN2, AFTPH, AGAP5, AP2S1, APOC2, APOC4, APOE, ARHGEF40, ARMC5, ATG4B, ATP5F1E, B3GNT7, BAK1, BBC3, BCL7C, BET1, BLCAP, BTG3, BUD23, BYSL, C21orf91, C5orf47, CABLES1, CACNA1D, CALCRL, CAPNS1, CASZ1, CCDC141, CCDC154, CCDC9, CCND3, CCNL1, CDC25A, CDH11, CDH16, CEMP1, CEP68, CES2, CFAP119, CFL1, CHODL, CHRM2, CIAO2B, CISD3, CKM, CLIP3, CLIP4, CLPTM1, CMYA5, CNTN2, CPEB4, CPNE5, CTAGE1, CTF1, CTSZ, CXADR, CXXC5, CYB5R5, DBH, DNAJC30, DNAJC9, DPF2, EFCAB11, EMILIN2, EML5, ENO3, EPOP, FAAP100, FAM234A, FARP1, FBF1, FBXL19, FHOD3, FITM2, FLCN, FOXN3, FSCN2, GAB1, GAB2, GATA6, GCKR, GGT7, GHRH, GLIS2, GNB4, GORASP1, GRM4, GTF2IRD1, GTF3C5, H2AC13, H2BC13, HERC4, HMGA2, ICAM2, IFNL1, IFNL3, IFT81, IGF1R, IL25, ITGA9, JAZF1, KANK2, KCNJ5, KLC3, LAMB1, LDLRAD1, LEMD2, LGALSL, LPIN2, LRRC37A, LRRN2, LUC7L, LYSMD4, LYZL1, MATCAP1, MED20, METTL4, MGAT3, MLN, MLXIPL, MROH8, MUC17, MUS81, MXRA7, MYH6, MYL11, MYT1, NDC80, NFASC, NKX2-5, NNAT, NRXN2, NUAK2, NWD1, PABPN1, PACSIN1, PCMTD2, PDCD4, PDPK1, PGAP6, PHAF1, PHKG2, PIK3R3, PLD6, PLEC, PMCH, PML, PMP22, POC5, POLA2, PPP2R2C, PPP3CB, PPP4C, PRELID3B, PRIMA1, PRR29, QTMAN, RAB11FIP3, RAB40C, RBM20, RNF113B, RNF151, RNF207, RNF40, ROM1, RPN2, RPS10, RPS10-NUDT3, RPS2, RTN4R, SAFB, SAFB2, SCARF2, SCN10A, SDHAF1, SDK2, SEPTIN1, SERTAD2, SETD1A, SGIP1, SH2B3, SH3PXD2A, SLC1A4, SLC22A17, SLC2A1, SLC38A10, SLC5A5, SLCO4A1, SPAAR, SPATA24, SRCAP, SRRM2, SSBP3, SSPN, SSR3, STH, STKLD1, STX16, SURF4, SVIL, TAF8, TBC1D10B, TBL3, TBX3, TBX6, TCF21, TDP1, TFEB, TGM2, THAP8, THRB, TIGD3, TIPARP, TMCC2, TMF1, TOMM40, TRAF7, TRPC4AP, TSPAN1, TTC21A, UBIAD1, UCK1, UQCC2, USP49, VSTM2L, WDR62, YPEL3, ZEB2, ZHX3, ZNF146, ZNF565, ZNF646, ZNF668, ZNF771, ZNF831

Column: 439_2024_2684_MOESM1_ESM.xlsx-ST12_LookUp-Supplementary_Table_12_Lookup_of_the_39_genes_prioritised_by_van_de_Vegte_et_al_in_our_list_of_262_candidate_genes
Genes (38): ACTN4, ANP32A, ARHGEF40, B3GNT7, BAG3, CASZ1, CCDC141, CDH19, CEP120, CMYA5, CNOT1, CRYAB, ENO3, FHOD3, HEATR5A, KCNJ5, KIAA1755, LNX2, MCM7, MEGF9, MET, MLIP, MLXIPL, MYH6, MYO18B, NID2, OBSL1, PHACTR4, RYR2, SENP2, SPIRE1, SUN2, SVIL, SYNPO2L, TBX5, TCF21, TRIM63, ZBTB38
